Paper: PMC7063462
Gene lists read by software from the paper's tables and supplementary files (Rummagene). Names were converted to human gene symbols, whatever the organism studied; row order is not kept.

Column: Data_Sheet_1.docx-0-Primer
Caption: the internal reference for other remaining genes. The sequences of primers were shown in **Supplementary Table S1**  Click here for additional data file
Genes (6): GAPDH, TP53, PTEN, AKT1, PIK3CB, MMP9
